Source: Rummagene, which extracts columns of genes from supplementary tables. Genes are given as human symbols even where the study used another organism, and not in the table's order.

Genes (15): BAIAP2L1, CA9, CXCL8, DLL4, E2F1, EFNA1, EMCN, FGFR3, ITGA5, JUN, NDRG2, NRP1, PTX3, SPP1, VAV3
Column: main.nxml-Table_5-Characteristics

Genes (95): ABL1, ADAM15, ADAM9, ADM2, ANGPTL1, APEX1, APLN, BAIAP2L2, BAX, BIRC5, BSG, CCDC134, CCL20, CCNA2, CCNB1, CD151, CDC25C, CDK1, CDK4, CDK5, CDKN2A, CDKN3, CTTN, CYP2C9, CYP3A4, DNMT3A, E2F1, E2F8, EFNA3, ESR1, EZH2, FIBP, FOXM1, GIT1, GJA5, GRN, HDAC5, HDAC7, HEY1, HGS, HMGA1, HMMR, HRAS, HRG, HSP90AA1, HSPA4, HSPA5, HSPB1, HTATIP2, IGFBP3, ILF3, ITGA5, ITGAV, ITGB1BP1, LGALS1, LGALS3, LOX, MAPK3, MCTS1, MEN1, MGAT5, MMP14, MMP9, NDRG1, NDRG2, NDRG3, NME1, NOL7, PARP1, PDCD6, PDCL3, PI4KB, PKM, PLXDC1, PLXNA1, PON1, PPARD, PRKCD, PSMD4, RBCK1, RGCC, RHOC, ROBO1, RRM2, SEMA3F, SERPINE1, SHARPIN, SHC1, SPHK1, SPP1, SRPK1, TKT, TRAF2, TTR, TXN
Column: mmc1.xlsx-T01-PTTG1

Genes (44): ACVRL1, AGGF1, AMOT, ANG, ANGPTL3, ANGPTL4, ATP5IF1, BTG1, CANX, CDH13, CHRNA7, COL4A2, COL4A3, CXCL8, EGF, EMCN, EPGN, ERAP1, HTATIP2, IL18, MYH9, NF1, NOTCH4, NPPB, NPR1, NUCLEOLIN, PF4, PLG, PML, PROK2, RHOB, RNH1, ROBO4, RUNX1, SCG2, SERPINF1, SHH, SPHK1, SPINK5, STAB1, TGFB2, THY1, TNFSF12, VEGFA
Column: mmc1.xlsx-T02-TNNI3

Genes (17): ADAMTS1, AGT, ANGPT1, ANGPT2, APLNR, CAV1, CD36, COL4A1, DCN, F2R, JAM3, KIT, PDGFRB, PLAUR, PROCR, SERPINE1, SPARC
Column: mmc1.xlsx-T04-A

Genes (15): ANGPTL4, CDH13, COL4A3, EGF, EMCN, FOXO4, NOTCH4, NPR1, ROBO4, SCG2, SERPINF1, SPINK5, STAB1, THY1, TNNI3
Column: mmc1.xlsx-T04-B

Genes (98): ADAMTS1, ANGPT1, ANGPT2, APC2, ARHGAP1, AXIN1, BIRC5, CRKL, DOK1, DOK2, DOK3, EFNB1, EPHA3, EPHB1, EPHB3, F2R, F3, FGF12, FGF13, FGF2, FGF3, FGF5, FGF6, FGF7, FGF9, FGFR1, FGFR2, FGFR3, FGFR4, FLT1, FN1, FRS2, FZD2, FZD3, FZD5, GRAP, GRB2, HIF1A, HSPB2, HSPG2, JAG1, KDR, LPXN, MAP2K6, MAP3K1, MAP3K6, MAPK10, MAPKAPK3, NOTCH1, NOTCH2NLC, PAK3, PDGFA, PDGFB, PDGFC, PDGFD, PDGFRA, PEBP1, PECAM1, PF4, PIGF, PIK3C2B, PIK3C2G, PIK3CD, PIK3R1, PLCG2, PLD1, PPP2CB, PPP2R5E, PRKCB, PRKCD, PRKCQ, PRKD1, PTK2, PTPN6, PTPRB, RAC2, RAC3, RASA1, RBPJ, RHOC, RHOV, SERPINA1, SFRP1, SHC3, SPHK2, SPRY1, SPRY2, SRC, STK36, TEK, TGFB1I1, VEGFA, WNT1, WNT10A, WNT2B, WNT5A, WNT7A, YWHAE
Column: mmc1.xlsx-T05-AKT2

Genes (32): APOH, APP, CCND2, COL3A1, COL5A2, FGFR1, FSTL1, ITGAV, JAG1, JAG2, LPL, LRPAP1, LUM, MSX1, NRP1, OLR1, PDGFA, PF4, PGLYRP1, POSTN, PTK2, S100A4, SLCO2A1, SPP1, STC1, THBD, TIMP1, TNFRSF21, VAV2, VCAN, VEGFA, VTN
Column: mmc1.xlsx-T06-A

Genes (36): APOH, APP, CCND2, COL3A1, COL5A2, CXCL6, FGFR1, FSTL1, ITGAV, JAG1, JAG2, KCNJ8, LPL, LRPAP1, LUM, MSX1, NRP1, OLR1, PDGFA, PF4, PGLYRP1, POSTN, PRG2, PTK2, S100A4, SERPINA5, SLCO2A1, SPP1, STC1, THBD, TIMP1, TNFRSF21, VAV2, VCAN, VEGFA, VTN
Column: mmc1.xlsx-T06-B; mmc1.xlsx-T07-A

Genes (145): AAMP, ACVRL1, ADAM15, ADGRA2, AGGF1, AKT1, ANG, ANGPT1, ANGPT2, ANGPT4, ANGPTL3, ANGPTL4, ANGPTL6, ANPEP, APELA, APLN, APLNR, APOLD1, ARHGAP22, ARHGAP24, BCAS3, C1GALT1, CCBE1, CD160, CD34, CEMIP2, CIB1, COL15A1, COL4A1, COL4A2, COL8A1, COL8A2, CSPG4, CXCL17, CXCR3, DAB2IP, DLL4, ECM1, ECSCR, EFNA1, EFNB2, EGFL7, EGFR, EMC10, ENG, EPAS1, EPHA1, EPHA2, EPHB3, EPHB4, EREG, ESM1, FAP, FGF1, FGF2, FGF6, FLT1, FLT4, FMNL3, FN1, FOXC1, GDF2, GLUL, HAND2, HBA1, HIF1A, HIF3A, HRG, HSPG2, HTATIP2, IL6, ITGB1BP1, JAM3, KDR, KRIT1, MAPK1, MFGE8, MINAR1, MMP19, MMP2, MMRN2, MVD, MYDGF, NAA15, NOTCH1, NOX5, NRP1, NRXN1, NRXN3, NUS1, OTULIN, PARVA, PDCD10, PDCD6, PDCL3, PDE3B, PECAM1, PGF, PIK3CA, PIK3CG, PIK3R6, PLXND1, PRKCA, PRKD1, PRKD2, PRKX, PROK1, PTGS2, PTK2, PTK2B, PTPRB, RAPGEF3, RASIP1, RHOB, RHOJ, RNF213, ROBO4, S1PR1, SEMA3E, SEMA4A, SH2D2A, SHB, SHC1, SRPX2, SYK, TEK, THBS1, THSD7A, TIE1, TNF, TNFAIP2, TNFRSF12A, TNFSF12, TSPAN12, TYMP, UNC5B, VAV2, VAV3, VEGFA, VEGFC, VEGFD, WARS1, XBP1, ZC3H12A, ZNF304
Column: mmc1.xlsx-T07-B

Genes (6): CXCL13, ELK3, ESM1, FOXO1, PTPRD, TPCN2
Column: mmc1.xlsx-T07-D

Genes (56): ABCC4, APOD, ARG2, BIRC5, BMP8B, CCL28, CETP, CKLF, CMTM4, COLEC10, COLEC12, CXCL12, CXCL14, DKK1, DLL4, FABP4, FABP5, FOS, GDF2, HRAS, HSP90AB1, IKBKE, IL3RA, JAG2, KITLG, LIFR, LTB, LTBP2, MMP9, NFATC4, NR4A3, OXTR, PCSK1, PDGFA, PDGFB, PDGFD, PDGFRB, PDGFRL, PGF, PLAU, PLXNA1, PLXNA3, S100A11, S100A6, SEMA3G, SEMA5B, SHC1, SOCS3, SPP1, SRC, STC1, TFRC, TGFB2, TMSB10, TPM2, VDR
Column: mmc1.xlsx-T07-E

Genes (34): AURKC, BRCA2, CD34, CXCL1, CXCL12, CXCL8, EDN1, EDNRA, EDNRB, EFNB2, EGF, EPHB2, EPHB4, EPOR, ETS1, FGF2, FLT1, ID1, IL6, KLK6, MMP3, MMP7, NOS3, NRP1, PDGFRA, PDGFRB, PLAU, PLAUR, ROBO1, TGFB1, TIMP1, TP53, VEGFA, VEGFB
Column: mmc1.xlsx-T07-F

Genes (14): BAIAP2L1, CA9, CXCL8, DLL4, E2F1, EFNA1, EMCN, FGFR3, ITGA5, JUN, NDRG2, PTX3, SPP1, VAV3
Column: mmc5.pdf-1-NRP1

Paper: PMC11252983
